Paper: PMC6106878
Gene lists read by software from the paper's tables and supplementary files (Rummagene). Names were converted to human gene symbols, whatever the organism studied; row order is not kept.

Column: 12957_2018_1475_MOESM2_ESM.docx-0-Unnamed_0; 12957_2018_1475_MOESM1_ESM.docx-0-Unnamed_0; 12957_2018_Article_1475.nxml--Gene_symbols
Caption: values of the hub genes were assessed by the KM plotter in GC. High HER**2**  Table S2. The adj. p value and log fold change (logFC) of the hub genes in TCGA and GSE77346 datasets. (DOCX 19 kb)
Genes (20): OAS3, KIT, CD44, ERBB2, HERC6, EGR1, IRF9, FYN, BMP2, MX1, OAS2, OASL, CDH1, STAT1, BMP4, VIM, WNT5A, CCND1, ISG15, OAS1
